Paper: PMC6689149
Gene lists read by software from the paper's tables and supplementary files (Rummagene). Names were converted to human gene symbols, whatever the organism studied; row order is not kept.

Column: v1.xml-Table_1-GENE_SYMBOL
Genes (348): HK3, NR2F1, BBS9, AURKC, CITED2, NME8, TSKU, CYP1B1, PGR, AREG, CYP2E1, SLAMF6, DNAH1, MORC1, IRS1, BRCA1, PSMC3IP, IGF2R, AR, EIF4ENIF1, NOBOX, DMPK, PDHA2, PTEN, SPAG16, AGTR2, NLRP5, DNAH8, UCP2, PCSK2, CCNA1, HSD17B3, NR0B1, ACVR2A, PTGDR, TNP1, BMAL1, HORMAD1, ADAMTS19, TRMT11, IGFBP3, SMAD4, KLHDC8B, CHM, DAZL, VDR, TSSK2, POF1B, RSPO1, FOXO1, IGFBP1, RPS4Y2, DSCAML1, NR4A2, GALT, USP8, STAMBPL1, TRO, GNRHR, CCBE1, CDC42, SRD5A2, BMPR1B, BCKDHB, SYCE2, PSAT1, CCNH, PPARG, TSPY1, PROP1, UBD, SF1, FOXO3, SPATA17, RXRG, NT5C1B, CCDC85A, WT1, ACVR1, LRRC32, CDKN2D, USP9Y, LHB, STAG3, SMYD3, FKBP6, BAX, GDF9, H1-6, VEZT, TSHB, INSR, INHBA, TBPL1, MC4R, FMOD, DMC1, KDM5D, VCX, ASPM, NFE2L3, ELOA2, MSH5, CGA, GSK3A, EPSTI1, HSFY1, ADAM2, SHOX, HSD17B4, JADE2, SEMG1, WNT4, BRDT, DACH2, SLC26A8, ETV5, PAEP, CLGN, PTGS2, CREB1, SYCP3, LMNA, STS, TGFBR3, TSPAN7, DMRT1, SPAG8, RXFP2, PEX2, SCYL3, AARS2, MAP3K1, TBC1D20, SPRY4, RPS6KA2, MRTFB, HOXA13, ESR1, TMEM18, CDYL, TSSK6, TMEM38B, MCHR2, LAMC1, SEC16B, PMM1, EIF2B2, PGRMC1, MEF2C, BRSK1, PIP5K1B, UTP14A, AIFM1, RNF144B, IGF1R, INCENP, TEX11, PRKN, GNAO1, SOHLH1, CRTC1, AMHR2, PRDM13, SOHLH2, DPF3, POLG, PCSK1, MAMLD1, FATE1, ACSL6, CDY2A, SPAG6, CFTR, BSX, AKT1, SYCE1, PCMT1, ID4, SEPTIN12, FMN2, ITPRID2, ZP3, ANKRD7, INHA, EIF5B, XPNPEP2, LEPR, SCARB1, GAB2, DCXR, SUPT3H, CA10, IL1B, SEMG2, CDC6, NRXN1, HAO2, TMEM108, KDM3A, ADAMTS16, DAZ1, DDX3Y, NFAT5, VCY, ARHGAP42, NOG, CDKN2C, HSD3B1, RND3, FTO, DLX6, HOXA11, IGFBP2, DHFR, SOX9, STAR, GNAS, ENTREP1, PIWIL1, CTNNA3, CYP17A1, SOX3, SRY, ODF1, NANOS3, SPATA7, ZNF483, VCAN, DNAH5, SPAG4, PLCL1, DLX5, HAS2, SDC4, EIF2B4, FSHB, HSD17B2, UBE2B, TRA2B, BPY2C, DAZ3, HESX1, CYP11A1, PIWIL2, BPY2, HARS2, RBMXL2, MAGEL2, HFM1, PRDM9, FSHR, NPHP3, GNRH1, GREB1, ODF2, AFF2, BCL2, CDY1, MSH4, SPAG1, UCP3, HSD3B2, PRKACG, GPX4, LEFTY2, SPATA9, CDKN1B, SYCE3, FST, CPEB1, USP26, TNFAIP6, YBX2, PCDH19, ETAA1, GJA1, OAZ3, TUBA4A, RBMY1A1, HSD17B1, NUPR1, SKOR2, HSPA2, TGFB2, RNF212, IGF2, CHD2, CATSPER2, DAZAP1, LEP, ATM, FMR1, SPACA1, GGN, DHH, BPY2B, ANKRD22, DAZ2, TAF4B, RBMXL1, SSBP2, NR5A1, EREG, MAST2, TSPY2, INTS13, AIRE, PLCZ1, ZFX, EPHX1, MAGEC2, PRM2, LHCGR, BCORL1, CDC25B, CARD11, DPY19L2, TUSC1, PMAIP1, DDX25, CYP19A1, H2BW1, SHBG, AMH, GREM1, MAEL, IGF1, RBM6, DIAPH2, BMP15, GPRASP3, FOXL2, MND1, DUSP22, MAS1L, LARS2, ACVR2B, EGFR, DBH, GAMT, ZP2, IRS2, GPR3, CENPW, CDC25A, EPPIN, HOXA10
